Source: Rummagene, which extracts columns of genes from supplementary tables. Genes are given as human symbols even where the study used another organism, and not in the table's order.

Genes (2138): AASS, ABAT, ABCA2, ABCA4, ABCC1, ABCC8, ABHD12, ABHD17A, ABHD3, ABHD5, ABL1, ACACA, ACADL, ACADVL, ACAT1, ACER1, ACHE, ACMSD, ACSL1, ACSL3, ACSL6, ACSM1, ACSM2A, ACTN2, ACTN3, ACVR1, ACVR1C, ADAM10, ADAM17, ADAM28, ADAR, ADAT2, ADCY1, ADCY2, ADCY8, ADCYAP1, ADD1, ADGRB1, ADGRG1, ADGRV1, ADH5, ADIPOR1, ADM, ADNP, ADORA1, ADORA2A, ADORA2B, ADRA1A, ADRA1B, ADRA2A, ADRA2C, ADRB2, AFDN, AFG3L2, AGER, AGK, AGO1, AGO3, AGPAT1, AGPAT4, AGR2, AGRN, AGT, AGTR2, AHNAK, AHSG, AIDA, AIFM1, AJUBA, AK3, AKAP8, AKAP8L, AKAP9, AKIRIN1, AKR1B1, AKR1C3, AKT1, AKT2, ALDH1A3, ALDH1B1, ALDH3B2, ALDH7A1, ALKBH1, ALOX15B, ALPI, ALPL, AMH, AMOT, AMPD3, ANAPC15, ANGPT1, ANK2, ANK3, ANKLE1, ANKRD13C, ANKRD23, ANKRD9, ANO3, ANO6, ANP32B, ANXA1, ANXA2, AOPEP, AP1AR, AP2A2, AP3B1, AP4M1, APBB1, APOA1, APOA4, APOA5, APOB, APOBEC1, APOBEC3A, APOBEC3B, APOBEC3D, APOC3, APOC4, APOD, APOE, APOH, APOO, APPL1, AQP1, AQP3, AQP6, AQP8, ARC, AREG, ARF1, ARF4, ARFGEF1, ARFGEF2, ARG1, ARG2, ARHGAP1, ARHGAP42, ARHGAP6, ARHGEF15, ARHGEF7, ARID1A, ARIH2, ARL4C, ARL6IP5, ARL8A, ARPC1A, ARRB1, ARRB2, ARRDC3, ASAH2, ASB5, ASF1A, ASGR2, ASIC2, ASMT, ASPA, ASPM, ASS1, ATF5, ATG7, ATG9B, ATM, ATOH1, ATP1A2, ATP1A3, ATP1A4, ATP1B1, ATP1B2, ATP2A2, ATP4A, ATP5MC3, ATP5ME, ATP5MG, ATP5PF, ATP6AP1, ATP6V0A1, ATP6V0A4, ATP6V0D1, ATP6V0D2, ATP6V0E1, ATP6V1B1, ATP6V1C2, ATP6V1E2, ATP8A2, ATPSCKMT, ATXN1L, AURKAIP1, AURKB, AVIL, AVPR1A, AVPR2, AWAT1, AXL, B4GALT1, B4GALT7, BABAM2, BACE1, BAD, BAIAP3, BAP1, BATF, BAX, BBS1, BBS4, BCCIP, BCL11B, BCL2, BCL6, BECN1, BEX4, BHLHA15, BICD1, BIN1, BIRC3, BLOC1S3, BLOC1S4, BLOC1S5, BMP10, BMP2, BMP4, BMP5, BMP6, BMP7, BMP8B, BMPER, BMPR1A, BMPR2, BPIFA1, BPTF, BRCA1, BRD4, BRINP1, BRK1, BTBD7, BTBD9, BTG2, BTN3A3, BTRC, C10orf90, C14orf39, C1QBP, C1QTNF1, C2, C2CD3, C3AR1, C5AR1, C6, CA3, CABIN1, CACNA1C, CACNA1D, CACNA1G, CACNA1I, CACNA2D1, CACNB2, CACNB3, CACNG1, CACNG2, CACNG4, CACNG5, CACTIN, CACYBP, CAD, CALB1, CALCRL, CALM2, CALM3, CALR, CAMK2B, CAMK2D, CAMLG, CAMSAP2, CAP1, CAPN1, CAPN10, CAPN2, CAPRIN2, CAPZB, CARD16, CARD8, CARM1, CASK, CASP3, CASP7, CASQ1, CASR, CAT, CATSPER1, CATSPER4, CAV2, CAV3, CBLC, CCDC39, CCK, CCL1, CCL5, CCL8, CCN1, CCN3, CCNB1, CCND1, CCNO, CCR2, CCR6, CCR7, CCS, CCT2, CCT3, CCT4, CCT5, CCT8, CCT8L2, CD14, CD160, CD177, CD1C, CD200, CD226, CD27, CD274, CD28, CD2BP2, CD300A, CD36, CD38, CD40LG, CD44, CD55, CD74, CD83, CD99L2, CDC14B, CDC25C, CDC37, CDC42EP1, CDC6, CDC73, CDCA5, CDH16, CDH18, CDK16, CDK3, CDK5, CDK5R2, CDK5RAP2, CDK5RAP3, CDK6, CDK7, CDKL5, CDKN1A, CDKN1B, CDKN1C, CDKN2A, CDKN2B, CDKN2C, CDO1, CDT1, CDX1, CEACAM1, CEBPA, CEBPB, CELA1, CELF1, CELSR2, CEMIP, CENPA, CENPE, CENPF, CENPT, CEP120, CEP43, CEP83, CERS1, CES1, CFAP43, CFC1B, CFL1, CFL2, CFLAR, CFTR, CGA, CGAS, CH25H, CHAMP1, CHD5, CHGA, CHKA, CHMP3, CHMP4A, CHMP4B, CHP1, CHP2, CHPF, CHRD, CHRM1, CHRM3, CHRNA1, CHRNA3, CHRNA4, CHRNA7, CHRNB2, CHRNG, CHST15, CHST3, CHUK, CIB1, CILK1, CITED1, CITED2, CKAP2, CLASP1, CLASP2, CLCF1, CLCN7, CLCNKA, CLDN18, CLDN3, CLEC5A, CLK1, CLN3, CLP1, CLPTM1, CLTC, CLU, CMKLR1, CMKLR2, CNKSR3, CNOT10, CNOT6, CNOT7, CNOT9, CNP, CNR1, CNTNAP4, COCH, COG2, COL17A1, COL1A1, COL3A1, COL4A2, COL5A1, COL6A1, COL8A1, COMMD1, COPS5, COPS8, CORO1A, COX11, COX7B, COX7C, CPB2, CPE, CPEB1, CPEB2, CPNE3, CPT1A, CPT2, CR1, CREB1, CREB3L3, CREBBP, CREBRF, CRH, CRHR1, CRHR2, CRK, CRKL, CRTAC1, CRTAP, CRY1, CRY2, CRYAB, CRYBA1, CRYZL2P-SEC16B, CS, CSF2, CSF3, CSK, CSNK1A1, CSNK1A1L, CSNK2A1, CSNK2B, CSTL1, CTBP2, CTBS, CTHRC1, CTNNA1, CTNNA2, CTNNA3, CTNNB1, CTNND1, CTSA, CTSC, CTSH, CTSL, CTSZ, CTTN, CUZD1, CWC27, CX3CL1, CX3CR1, CXCL1, CXCL12, CXCL13, CXCL17, CXCL2, CXCL8, CXCL9, CYBA, CYFIP2, CYLD, CYP11B2, CYP17A1, CYP1A1, CYP21A2, CYP26B1, CYP27B1, CYP2C8, CYP2C9, CYP2J2, CYP2R1, CYP2U1, CYP3A4, CYP3A7, CYP4F12, CYSLTR1, DAAM1, DAAM2, DAB1, DAB2, DAB2IP, DACT2, DCC, DCD, DCLK1, DCTN1, DCTN3, DCTN6, DCTPP1, DDAH2, DDB1, DDIT3, DDIT4, DDR2, DDX1, DDX11, DDX20, DDX3X, DDX5, DDX60, DEAF1, DEFB118, DEFB128, DGAT1, DGUOK, DHFR, DHFR2, DHX36, DHX9, DIABLO, DICER1, DIO3, DISP1, DKK1, DKK3, DLAT, DLD, DLG1, DLG2, DLG4, DLG5, DLL1, DLST, DLX1, DMD, DMRTC2, DMTN, DNAJA2, DNAJB1, DNAJB14, DNAJB2, DNER, DNMT3A, DNPEP, DNPH1, DOCK1, DOCK2, DPEP1, DPM1, DPYSL2, DR1, DRD1, DRD2, DRD3, DRD4, DSCAM, DSG2, DSP, DTX1, DTX3L, DUOXA2, DUSP1, DUSP10, DUSP15, DUSP22, DUSP3, DVL1, DYNC1I2, DYRK1A, DYRK3, E2F1, E2F4, ECM1, EDA, EDN1, EDN2, EDN3, EDNRA, EEF1AKMT1, EEF1AKMT4, EEF1D, EEF2K, EFL1, EFNA1, EFNA5, EFNB2, EFNB3, EGF, EGFR, EGR1, EGR3, EHD1, EID2B, EIF2AK3, EIF2B1, EIF2S1, EIF3E, EIF3K, EIF4G1, EIF5A, EIF5AL1, ELANE, ELF4, ELF5, ELFN2, ELMO1, ELOC, ELOVL2, ELOVL6, EMD, EMILIN1, EMP2, ENDOV, ENHO, ENOSF1, ENSA, ENTPD4, EOMES, EP300, EPAS1, EPB41L5, EPB42, EPCAM, EPHA4, EPHA5, EPHA7, EPHX2, EPN1, EPO, EPS8, ERCC2, ERCC3, ERCC5, ERCC6, ERLIN2, ERN1, ERRFI1, ESCO2, ESR2, ESRRA, ETFB, EXOC5, EXOSC10, EXOSC6, EXT2, EYA3, EZR, F2, F2R, F2RL1, F2RL2, F3, F7, FAAH, FABP12, FABP3, FABP5, FAHD1, FAM107A, FAM13A, FAM162A, FANCB, FAP, FASLG, FAT4, FBH1, FBL, FBN1, FBN2, FBXO32, FBXO48, FBXO5, FBXO7, FBXW7, FCER1G, FCGR2A, FCGR2B, FDXR, FER, FERMT2, FES, FFAR1, FGA, FGF1, FGF10, FGF12, FGF2, FGF5, FGF8, FGFR1, FGFR2, FGG, FHIT, FHL1, FIP1L1, FJX1, FKBP10, FKBP1B, FKBP4, FLCN, FLNA, FLOT1, FLT3LG, FLVCR1, FMR1, FN1, FNBP1L, FNTA, FOLR1, FOLR2, FOS, FOSL1, FOXA1, FOXA2, FOXC1, FOXC2, FOXD1, FOXF1, FOXF2, FOXJ2, FOXL2, FOXM1, FOXN4, FOXO1, FOXP3, FPGS, FPR3, FSCN1, FSD1, FTL, FTO, FURIN, FUZ, FXYD1, FYCO1, FYN, FZD2, FZD3, FZD5, FZD7, FZD9, G6PC1, G6PD, GAA, GAB1, GABRA1, GABRA5, GABRG2, GADD45A, GADD45G, GAK, GALR1, GAP43, GAS2, GAS6, GATA3, GATA6, GBA1, GBA2, GCG, GCH1, GCKR, GDF5, GEM, GEMIN4, GEN1, GHRHR, GHRL, GJA1, GJA5, GJA8, GJD3, GJD4, GLDC, GLI1, GLI2, GLI3, GLMN, GLRA2, GLRB, GLS, GLYATL2, GM2A, GNAI3, GNAO1, GNAS, GNB3, GNG2, GNG5, GNL3, GNMT, GNS, GOLGA2, GOSR1, GOT1L1, GOT2, GPAM, GPAT2, GPC2, GPC3, GPC4, GPC5, GPCPD1, GPD2, GPER1, GPHB5, GPI, GPNMB, GPR119, GPR18, GPR3, GPR37, GPR55, GREM1, GRHL2, GRIA3, GRID2, GRID2IP, GRIK2, GRIK5, GRIN1, GRIN2A, GRIP1, GRIPAP1, GRK2, GRM2, GRM5, GSDME, GSG1L, GSK3A, GSN, GSTM2, GSTP1, GTF2B, GTF2F1, GTF2H1, GTF2H2, GTF3A, GUCY2D, GYS2, GZMA, H3C1, H3C11, H4C11, H4C16, HAMP, HAO2, HAT1, HAVCR2, HAX1, HBB, HBZ, HDAC11, HDAC2, HECW2, HEG1, HES1, HES5, HEY2, HFE, HGF, HIBCH, HIC1, HIF1A, HIGD1A, HIPK1, HLA-A, HLA-B, HLA-DPA1, HLA-E, HLA-F, HMBOX1, HMG20A, HMGA2, HMGB1, HMGB2, HMGB4, HMGCR, HMGCS1, HMOX1, HNF1B, HNRNPD, HNRNPR, HNRNPU, HOOK1, HOOK2, HOXA2, HOXA5, HOXA6, HOXB13, HOXB7, HPGD, HRAS, HRC, HRH2, HRH3, HS2ST1, HSCB, HSD17B12, HSD17B4, HSF1, HSFX3, HSP90AB1, HSPA14, HSPA1A, HSPA1B, HSPA1L, HSPA2, HSPA5, HSPB1, HSPB6, HTD2, HTR2A, HTR2B, HTR5A, HTT, HUWE1, HYAL1, HYDIN, IBSP, IBTK, IDE, IDH1, IFI27, IFI44L, IFIT2, IFIT5, IFITM5, IFNA2, IFNA6, IFNB1, IFRD1, IFT46, IFT57, IFT74, IGF1, IGF2, IGF2BP3, IGFBP2, IGFBP5, IHH, IKBKE, IL10, IL11, IL12A, IL12B, IL12RB1, IL17B, IL19, IL1B, IL1RAPL1, IL2, IL22RA2, IL33, IL4, IL4R, IL6, IL6R, IL7, ILK, IMMT, IMPA1, IMPA2, INAVA, INCENP, ING2, INHBA, INPP5D, INPP5J, INPP5K, INS, INSIG2, INSR, INTS3, IPCEF1, IQCF1, IQGAP2, IQSEC1, IRAK3, IRF1, IRF3, IRF9, IRS1, IRS2, IRX2, IRX5, ISG15, ISL1, IST1, ITGA2, ITGA2B, ITGA4, ITGA5, ITGA8, ITGAM, ITGAV, ITGB1, ITGB1BP1, ITGB2, ITGB3, ITGB5, ITK, ITPK1, ITPKA, IVNS1ABP, JAK2, JARID2, JMJD8, JUN, JUNB, JUP, KALRN, KAT2A, KAT5, KATNB1, KCNA5, KCNE2, KCNH2, KCNIP3, KCNJ12, KCNJ3, KCNQ1, KDM1A, KDM3A, KDM4A, KDR, KHSRP, KIAA0753, KIF25, KIF2C, KIF3A, KIF5B, KIF5C, KIT, KLF15, KLHL22, KLHL3, KLK14, KLK2, KLK5, KMO, KMT2E, KNTC1, KPTN, KRAS, KRT1, KRT24, KRT25, KRT73, KRT84, LAMB2, LAMTOR5, LARGE2, LATS2, LBH, LCE3B, LCE3C, LDHC, LDLR, LEMD3, LEO1, LEP, LGALS3, LGALS9, LHX1, LHX2, LIF, LILRB1, LILRB2, LILRB3, LMO4, LMOD1, LMTK2, LMX1A, LOC102724594, LOC102724971, LOXL3, LPAR1, LRGUK, LRIG1, LRIG3, LRP1, LRP2, LRP5, LRP8, LRRC4, LRRC4B, LRRK1, LRRK2, LRRTM2, LRSAM1, LTA, LUC7L2, LY9, LYN, LZTS1, M1AP, MAD2L2, MAGEA2B, MAGEA3, MAN2B2, MAP1A, MAP1LC3A, MAP2K1, MAP2K4, MAP2K5, MAP2K6, MAP3K5, MAP4K4, MAPK1, MAPK10, MAPK14, MAPK15, MAPK3, MAPRE1, MAPRE2, MAPT, MARK4, MARVELD2, MBOAT1, MC1R, MCHR1, MCM9, MCOLN3, MCRS1, MDFIC, ME2, MECP2, MED1, MED12, MED25, MEF2C, MEF2D, MEI1, MELTF, MEN1, MEOX2, MERTK, MESP1, METTL2A, MIB2, MICU1, MID1IP1, MID2, MIER1, MIF, MINAR1, MIOX, MKLN1, MLIP, MLLT6, MME, MMP14, MMP9, MOAP1, MORC3, MORF4L1, MOV10, MOXD1, MPC2, MPO, MPV17, MRE11, MRGPRX2, MRM2, MRPL10, MRPL20, MRPL28, MRPL51, MRPS18B, MRPS9, MSH2, MSH4, MSH5, MSH6, MSN, MST1, MSX2, MT-CYB, MT1H, MT3, MTERF4, MTHFD1, MTHFR, MTM1, MTMR2, MTMR3, MTOR, MTPN, MTR, MUC1, MUC4, MUL1, MUSK, MYC, MYD88, MYH10, MYH14, MYH7, MYH9, MYL4, MYL9, MYOC, MYOCD, MYOD1, MYOG, MYOM3, MZB1, NAA30, NALCN, NAV3, NAXE, NBL1, NCAPD3, NCBP1, NCBP2, NCBP2L, NCF1, NCF2, NCK2, NCKAP1L, NCOA2, NDC80, NDFIP1, NDST1, NDUFA8, NDUFB7, NECAB3, NEDD4L, NEK2, NELL1, NF1, NFATC2, NFE2L1, NFE2L2, NFKB1, NFKBID, NFYA, NHLH2, NHLRC2, NIBAN2, NIN, NKX2-5, NLGN1, NLGN2, NLRC3, NLRP2B, NME3, NME4, NMNAT1, NMT1, NMU, NMUR2, NOCT, NOD1, NOG, NOP16, NOS3, NOSIP, NOTCH1, NOTUM, NOX4, NPAS4, NPEPPS, NPFFR2, NPM2, NPPA, NPRL3, NPSR1, NPY1R, NPY5R, NQO2, NR0B1, NR1H2, NR2F2, NR4A3, NRDC, NRG1, NRGN, NRP1, NRP2, NSF, NSMCE2, NSUN3, NT5M, NTAN1, NTF3, NTRK2, NTRK3, NTSR1, NUBP1, NUDT1, NUDT21, NUDT4, NUDT5, NUDT9, NUF2, NUP107, NUP155, NUP188, NUP210, NUP214, NUP43, NUP62, NUPR1, NUSAP1, NYAP1, OBSL1, OCSTAMP, ODAD1, ODAD3, OGDH, OGG1, OGT, OMA1, OMG, OPHN1, OPN1MW, OPN5, OR11H6, OR13F1, OR4L1, OR4X2, OR56A1, OR56A5, OR5I1, ORM2, ORMDL2, OS9, OSBP2, OSBPL5, OSBPL8, OSMR, OSR1, OTC, OTOP1, OTUD7B, OVGP1, OVOL2, OXA1L, OXR1, OXT, OXTR, P2RX4, P2RX6, P2RX7, P2RY1, PABPC1, PACS2, PAF1, PAFAH1B1, PAK1, PAK4, PALM, PAM, PANX1, PAQR7, PARD3, PARK7, PARL, PARP1, PARP14, PARP9, PASK, PATL2, PAX2, PAX6, PAX7, PAX8, PBRM1, PCDH12, PCDHB11, PCM1, PCSK9, PCTP, PDCD1, PDCD10, PDE10A, PDE12, PDE1B, PDE2A, PDE3B, PDE4D, PDGFB, PDK3, PDK4, PDLIM5, PDPK1, PDPN, PDX1, PDXP, PEA15, PEMT, PEX14, PEX5, PEX5L, PFKFB1, PFN1, PFN2, PFN4, PGLYRP1, PGLYRP3, PHACTR4, PHAF1, PHB1, PHF13, PHF19, PHIP, PHOSPHO1, PI4KB, PIAS3, PIGB, PIK3CB, PIK3CG, PIK3R6, PIKFYVE, PIM2, PIN1, PIP5K1C, PJA2, PKD1L2, PKD2, PKDCC, PKP2, PLA2G12B, PLA2G2D, PLA2G4A, PLAAT2, PLCD4, PLCG1, PLEKHA1, PLIN2, PLK1, PLK2, PLK3, PLPPR5, PLSCR1, PLXNB2, PLXNC1, PM20D1, PMAIP1, PNPT1, POFUT1, POFUT2, POFUT3, POLB, POLD1, POLD4, POLQ, POLR1A, POLR1B, POLR1C, POLR1H, POLR2E, POLR2H, POLR2I, POLR3B, POLR3G, POMC, POMGNT2, POP1, POPDC1, POR, POU1F1, POU3F3, POU4F1, POU4F2, POU4F3, PPARD, PPARGC1A, PPARGC1B, PPIAL4D, PPIB, PPIH, PPIL3, PPM1E, PPP1CA, PPP1R13B, PPP1R15A, PPP1R15B, PPP1R1B, PPP1R3C, PPP2R1A, PPP2R2A, PPP2R3C, PPP3CA, PPP4C, PPP4R2, PRAG1, PRDM2, PRDM9, PRDX4, PREB, PRELID1, PRF1, PRICKLE1, PRKAA1, PRKAR1A, PRKAR2B, PRKCD, PRKCQ, PRKD1, PRKG1, PRKN, PRM2, PRMT5, PRNP, PROC, PROX1, PRPF6, PRPF8, PRPS1, PRSS16, PSAP, PSEN2, PSMA1, PSMA2, PSMA3, PSMB1, PSMB11, PSMB3, PSMB6, PSMD14, PSME2, PSME4, PSPH, PTAFR, PTBP1, PTEN, PTF1A, PTK2, PTK2B, PTP4A3, PTPDC1, PTPN1, PTPN11, PTPN12, PTPN2, PTPN20, PTPN22, PTPRC, PUM1, PVR, PYCARD, PYDC1, PYDC2, RAB10, RAB12, RAB14, RAB17, RAB1B, RAB20, RAB21, RAB27A, RAB27B, RAB33B, RAB35, RAB3GAP1, RAB7B, RAC1, RAC2, RAC3, RACGAP1, RACK1, RAD51, RAD9B, RAET1L, RAG1, RALB, RAMP2, RAMP3, RANGAP1, RAPGEF1, RAPGEF2, RAPGEF3, RARA, RARB, RARG, RARS2, RASGRF1, RBBP7, RBFOX2, RBM24, RBM27, RBM5, RBMX, RBMY1J, RBPJ, RC3H1, RCAN2, RCC1, RCVRN, RDH10, RDH13, RECQL5, REG3A, REG3G, REST, RET, RFC3, RFC4, RFK, RFLNA, RFTN2, RGCC, RGMA, RGS14, RGS19, RGS4, RHOA, RHOD, RHOJ, RHOQ, RHOT1, RHOU, RICTOR, RIF1, RIGI, RIPK1, RIPK2, RIPK3, RMI1, RMI2, RNF139, RNF144B, RNF152, RNF168, RNF183, RNF2, RNF20, RNF217, RNF34, RNF38, RNF4, RNF41, RNF5, RNMT, ROCK1, ROMO1, ROPN1B, RPA1, RPA2, RPA3, RPGRIP1, RPL13A, RPL15, RPL3, RPS27A, RPS27L, RPS3, RPS5, RPS6KA5, RPS6KB1, RPUSD3, RRAGB, RRP36, RS1, RTBDN, RTF1, RTKN, RTKN2, RTP1, RUBCN, RUNX1, RUNX2, RYR2, S100A10, S100A7, S100A8, S1PR1, S1PR3, SACM1L, SAMD4A, SAMTOR, SAP18, SASH3, SAV1, SBNO2, SCFD1, SCLT1, SCN1B, SCP2D1, SCRIB, SCX, SDCBP, SDK1, SEC14L1, SEC14L2, SEC31B, SEC61B, SELENOK, SEMA3A, SEMA3B, SEMA3C, SEMA3D, SEMA4B, SEMA4D, SEMA4F, SEMA5A, SEMA6A, SEMA6B, SEMG1, SERINC5, SERPINB2, SERPINB9, SERPINE1, SERPINE2, SERPINF2, SESN3, SETDB1, SF3B3, SFN, SFRP1, SFRP2, SFRP4, SGPL1, SH2B2, SH3GL3, SH3GLB1, SHANK3, SHH, SHLD2, SIRPA, SIRT1, SIRT2, SIRT4, SIX1, SIX4, SKI, SKIC2, SKP1, SLAMF6, SLAMF8, SLC12A7, SLC13A4, SLC17A8, SLC19A1, SLC1A1, SLC22A9, SLC24A2, SLC25A17, SLC25A20, SLC25A25, SLC25A30, SLC25A38, SLC25A4, SLC26A3, SLC29A1, SLC2A1, SLC30A1, SLC30A8, SLC32A1, SLC38A10, SLC38A3, SLC39A10, SLC39A5, SLC44A1, SLC45A3, SLC46A1, SLC4A7, SLC5A12, SLC5A8, SLC6A19, SLC6A2, SLC6A3, SLC6A7, SLC7A11, SLC9A1, SLC9A6, SLC9A8, SLC9B1, SLC9B2, SLC9C1, SLIT1, SLIT2, SLITRK4, SLX1A, SMAD1, SMAD2, SMAD3, SMAD4, SMAD5, SMC5, SMG1, SMG5, SMNDC1, SMPD1, SMPD3, SMURF1, SMYD1, SNAI1, SNAI2, SNAP47, SNAPIN, SNCA, SNF8, SNX10, SNX5, SNX9, SOAT2, SOCS1, SOD1, SOD2, SORBS1, SORBS3, SORCS3, SORL1, SOS1, SOX10, SOX11, SOX17, SOX18, SOX9, SP100, SPACA6, SPART, SPAST, SPDEF, SPDL1, SPHK1, SPI1, SPINK5, SPINT2, SPN, SPON2, SPP1, SPRED1, SPTBN1, SPTBN2, SPX, SRC, SRD5A1, SREBF1, SREBF2, SRF, SRGAP2, SRGAP2C, SRSF1, SRSF6, SSC5D, SSX2IP, ST3GAL4, ST3GAL6, ST6GALNAC3, STAC3, STAMBP, STAT1, STAT6, STIMATE, STMN2, STN1, STOX1, STPG4, STRAP, STX1A, STX1B, STX2, STX4, STX6, STXBP1, STXBP4, SUCO, SULF1, SUPT5H, SWAP70, SYNCRIP, SYNGAP1, SYNPO, SYT1, SYT10, SYT11, SYT17, SYT2, SYT9, TAB1, TAB2, TAC1, TAF1, TAF1L, TAF6, TAF9B, TAMALIN, TAOK1, TAOK3, TARBP1, TAS2R8, TBC1D1, TBC1D10C, TBC1D4, TBC1D7, TBCD, TBK1, TBR1, TBX5, TBXAS1, TCIRG1, TCTN3, TECR, TEK, TELO2, TENM1, TENM4, TERF1, TERF2, TESC, TET1, TET3, TEX11, TFAP2B, TFDP1, TFG, TFPI2, TG, TGFB1, TGFB2, TGFB3, TGFBR1, TGFBR2, TGIF2, TH, THBS1, THBS3, THOC1, THOC5, THRA, THRSP, THY1, TICAM1, TICRR, TIMELESS, TIMM9, TIRAP, TK1, TLK2, TLR1, TLR4, TLR8, TLR9, TLX2, TMBIM1, TMED2, TMEM102, TMEM131L, TMEM38B, TMEM59, TMOD2, TMOD4, TNF, TNFRSF1A, TNFRSF1B, TNFSF13B, TNFSF4, TNIP2, TNKS, TNNT1, TOMM40L, TOP2B, TOPORS, TOR1A, TP53, TP53BP1, TP53BP2, TP63, TPM2, TPRA1, TRAF7, TRAK2, TRAPPC3, TRARG1, TREH, TREM2, TREX1, TRH, TRIAP1, TRIB1, TRIB3, TRIM13, TRIM15, TRIM32, TRIM33, TRIM35, TRIM38, TRMT10B, TRMT10C, TRMT44, TRPM6, TRPV1, TRPV4, TRPV6, TTC7B, TTPA, TUBB4A, TUBG2, TUBGCP3, TUSC2, TWIST1, TXK, TXN, TXNDC12, TYR, TYROBP, TYSND1, UBA52, UBA7, UBB, UBE2A, UBE2C, UBE2J1, UBE4B, UBL4B, UBQLN2, UBR1, UBXN2B, UCK1, UCN, UHRF2, ULBP3, UNC13A, UNC13B, UNC5B, UPF1, UQCC2, UQCRQ, USP13, USP33, USP39, USP8, UVRAG, VAMP7, VAPA, VASH1, VCP, VDAC2, VDR, VEGFA, VIL1, VIT, VPS11, VPS35, VPS37A, VPS4B, VSNL1, VTI1B, VTN, WAPL, WASF1, WASHC2C, WBP2, WDPCP, WDR36, WDR59, WFDC10A, WHAMM, WIPI2, WNK1, WNK3, WNT10B, WNT2, WNT2B, WNT3, WNT4, WNT5A, WNT7A, WRAP73, WWTR1, XBP1, XCL1, XRCC6, XRN1, YAP1, YBX3, YKT6, YME1L1, ZBTB1, ZBTB20, ZBTB7B, ZC3H12A, ZC4H2, ZEB2, ZFP36, ZFPM1, ZFPM2, ZFYVE27, ZFYVE28, ZMPSTE24, ZNF148, ZNF205, ZNF207, ZNF268, ZNF277, ZNF365, ZNF385A, ZNF502, ZNF593, ZNF609, ZNF675, ZNRF3, ZWINT
Column: bt-30-1-98-supple2.xlsx-GO_BP-SMARCA4

Paper: PMC8724844 (part 18 of 138)
